Paper: PMC4477080
Source: Rummagene, which extracts columns of genes from supplementary tables. Genes are given as human symbols even where the study used another organism, and not in the table's order.

Column: 18_2015_1875_MOESM2_ESM.pdf-0-Gene_Symbol; 18_2015_1875_MOESM2_ESM.pdf-1-Gene_Symbol; 18_2015_1875_MOESM2_ESM.pdf-2-Gene_Symbol; 18_2015_1875_MOESM2_ESM.pdf-3-Gene_Symbol; 18_2015_1875_MOESM2_ESM.pdf-4-Gene_Symbol; and 17 more
Caption: Supplementary material 2 (PDF 132 kb)
Genes (13): IFNA4, IFNA1, IFNA13, IFNA14, IFNA6, IFNA16, IFNA5, IFNA8, IFNA17, IFNA21, IFNA7, IFNA10, IFNA2

Column: 18_2015_1875_MOESM2_ESM.pdf-8-Gene_symbol
Caption: Supplementary material 2 (PDF 132 kb)
Genes (12): IFNA2, IFNA1, IFNA4, IFNA17, IFNA16, IFNA14, IFNA6, IFNA10, IFNA7, IFNA8, IFNA5, IFNA21
